Paper: PMC7908658
Gene lists read by software from the paper's tables and supplementary files (Rummagene). Names were converted to human gene symbols, whatever the organism studied; row order is not kept.

Column: 12967_2021_Article_2731.nxml--Gene
Caption: pairs and two of two negative pairs were predicted by the SVM-GA model (Table **2**)  Validation of the models with tRF-mRNA pairs reported by reporter assayRPA1DGCR2SLC6A9SMAD1TBL1XFERLRP8STAG2NSD3
Genes (9): DGCR2 FER LRP8 NSD3 RPA1 SLC6A9 SMAD1 STAG2 TBL1X

Column: 12967_2021_2731_MOESM3_ESM.xlsx-Supplementary_table_13-GeneSymbol
Caption: See Additional files 1, 2, **3**  Additional file 3: Table S13. Multiple Linear Regression to exclude the influence of miRNA in the sequencing and microarray data from our institution
Genes (81): ABTB2 ACADSB ACP7 ADAMTS13 AGPAT4 AMMECR1L ARMH3 ATG14 BDH1 C14orf132 CAMKK1 CBX6 CCR2 CD99L2 CIC DGKD DHRSX ELK1 EMX1 ESRRB EZH1 F8 FAM53B FAM78B FBXO31 FLYWCH1 GABRB3 GDF7 GSK3B H6PD HILPDA HMGB3 HNRNPUL2 HSPA12A HYI INPP5E IQSEC1 IRF1 JMJD6 KCNAB2 LRRC20 MECP2 MED29 MGME1 NOL9 NOTCH3 NTN1 PIANP PMF1-BGLAP POLR3A POMT2 PSAPL1 PTPRB PWWP2A RBIS RHEBL1 RNF122 RNF180 RNF43 RPL10 RRP15 RTL6 SAP130 SAR1A SDHAF1 SEMA4C SPOUT1 SREBF1 STC2 STK24 STMN3 SYNPO2 TFAP4 TMEM255A TRAK2 TWF2 ZMIZ2 ZNF182 ZNF287 ZNF423 ZNF692
